Source: Rummagene, which extracts columns of genes from supplementary tables. Genes are given as human symbols even where the study used another organism, and not in the table's order.

Genes (18): FN1, MCOLN1, ARSB, SCPEP1, CTSA, CTSB, GALNS, CTSD, ATP6V0E1, LAMP1, GNS, GLA, CLCN7, GBA1, ATP6V1H, ARSA, HEXA, CTSF
Column: Table1.DOCX-0-Gene
Caption: Click here for additional data file

Genes (17): GNS, ATP6V0E1, MCOLN1, CTSA, GALNS, CLCN7, GLA, ARSA, ARSB, HEXA, ATP6V1H, SCPEP1, CTSB, LAMP1, CTSF, GBA1, CTSD
Column: Table2.xlsx-Fig_3I-Unnamed_0
Caption: Click here for additional data file

Paper: PMC9550195
